Paper: PMC5007039
Gene lists read by software from the paper's tables and supplementary files (Rummagene). Names were converted to human gene symbols, whatever the organism studied; row order is not kept.

Column: pone.0162052.s005.xlsx-Sheet1-Unnamed_0
Caption: which was found to be stable reference gene. Primer sequences can be found in **S1 Table**  Primer sequences for RT-PCR.(XLSX)  Click here for additional data file
Genes (7): ACTB, AXIN2, DLX5, ID1, MEF2C, RUNX2, SOX9
